Paper: PMC13630610
Gene lists read by software from the paper's tables and supplementary files (Rummagene). Names were converted to human gene symbols, whatever the organism studied; row order is not kept.

Column: v1.xml-TABLE_3-Gene; DataSheet1.docx-0-Gene; DataSheet1.docx-2-Gene; DataSheet1.docx-4-Gene; DataSheet1.docx-6-Gene; and 1 more
Genes (25): ACTA2, DES, OGN, CNN1, KRT5, CSTA, LGALS7B, PITX1, PKP1, KRT6A, PGM5, KRT15, MYH11, PLN, CALML5, CDKN2A, LMOD1, CHRDL1, ACTG2, S100A9, CDC20, S100A8, SFN, SERPINB5, MYBL2

Column: v1.xml-TABLE_4-Gene; v1.xml-TABLE_5-Gene; DataSheet1.docx-1-Gene; DataSheet1.docx-5-Gene; DataSheet1.docx-7-Gene
Genes (8): S100A8, S100A9, CDKN2A, KRT5, PITX1, KRT6A, CDC20, SERPINB5
